Paper: PMC6775511
Gene lists read by software from the paper's tables and supplementary files (Rummagene). Names were converted to human gene symbols, whatever the organism studied; row order is not kept.

Column: jcav10p4866.nxml--Gene_symbol
Caption: Supplemetary Table **1**  The 57 DNA repair genes with significant prognosis value in the GSE62254 datasetFEN1POLE2RAD51RMI1CETN2NEIL3PRIM2POLD3BRCA1CHAF1ARNASEH2ADNA2POLE3CUL4ACHEK1BRCA2FANCGPCNABRIP1FANCFNBNAPTXEXO1RMI2POLIRDM1UBE2TMLH1MCM6ERCC1FANCIRAD54BGEN1POLD1RAD54LRECQL4RBBP8POLEWRNRFC3LIG1DCLRE1BPARP1CLK2STRA13RFC5MCM2PRIM1PALB2DDB2MCM7CHEK2ALKBH3RPA3BLMUSP1FANCE
Genes (56): RDM1, MCM6, RFC3, WRN, PRIM2, FANCE, EXO1, RMI2, RPA3, RNASEH2A, CHAF1A, MCM2, PCNA, DCLRE1B, DNA2, NEIL3, FANCG, LIG1, RAD54L, RFC5, CLK2, UBE2T, POLD3, POLD1, CHEK1, BRIP1, ALKBH3, ERCC1, PRIM1, POLE, APTX, FANCF, FANCI, POLE2, DDB2, BRCA2, MCM7, NBN, MLH1, CETN2, BLM, FEN1, POLI, POLE3, PARP1, USP1, GEN1, CHEK2, RECQL4, RAD54B, CUL4A, RBBP8, PALB2, RAD51, BRCA1, RMI1
